Source: Rummagene, which extracts columns of genes from supplementary tables. Genes are given as human symbols even where the study used another organism, and not in the table's order.

Genes (6): TEAD3 CYP11A1 HSD11B2 HSP90AA1 NR3C1 CRHBP
Column: fmed-07-00206.nxml--Gene
Caption: genes (CYP11A1, HSD11B2, CRHBP) did not present an association with the developmet of PE (**Table 5**)  Hipermethylation frequencya in the genes of studyNR3C1CYP11A1HSD11B2HSP90AA1CRHBP

Genes (5): HSD11B2 NR3C1 HSP90AA1 CYP11A1 CRHBP
Column: fmed-07-00206.nxml--Unnamed_0
Caption: genes (CYP11A1, HSD11B2, CRHBP) did not present an association with the developmet of PE (**Table 5**)  Hipermethylation frequencya in the genes of studyNR3C1CYP11A1HSD11B2HSP90AA1CRHBP

Paper: PMC7326011
